Paper: PMC7646953
Gene lists read by software from the paper's tables and supplementary files (Rummagene). Names were converted to human gene symbols, whatever the organism studied; row order is not kept.

Column: Supplementary_Data.xls-Sheet1-Unnamed_1
Caption: DEGs were screened, i.e., nearly half of the total DEGs of the LPS-stimulated group (**Table SI**)  Supporting Data
Genes (27): ANKRD28 CACNA2D1 COPB1 CPLANE1 CSE1L CYB5B DPP8 EDIL3 GLS MITF MTCP1 MTDH NR3C1 PALLD PALM2AKAP2 PLK4 PPP1R9A RAB11A SAMTOR SLC25A28 SLC9A6 SPIN1 TACC1 TNPO1 UPK3BL1 WRN ZNF225

Column: mmr-22-06-5012.nxml--Primer_name
Caption: most significantly dysregulated DEGs, the expression of seven was completely reversed following SyrA treatment (**Table IV**)  The FC of seven DEGs out of the top 15 DEGs in LPS-stimulated groups were reversed after SyrA treatmentGene nameUPK3BL1CACNA2D1PPP1R9AWRNPLK4SLC9A6NR3C1
Genes (8): CACNA2D1 GAPDH NR3C1 PLK4 PPP1R9A SLC9A6 UPK3BL1 WRN

Column: mmr-22-06-5012.nxml--Gene_ID; mmr-22-06-5012.nxml--Gene_name
Genes (9): ABCB4 ARHGEF26 CACNA2D1 FANCM GOLGA6L9 HSD17B2 NRXN3 NUP62CL UPK3BL1

Column: mmr-22-06-5012.nxml--Unnamed_1
Genes (7): CACNA2D1 NR3C1 PLK4 PPP1R9A SLC9A6 UPK3BL1 WRN
